Paper: PMC12224508
Gene lists read by software from the paper's tables and supplementary files (Rummagene). Names were converted to human gene symbols, whatever the organism studied; row order is not kept.

Column: 13098_2025_Article_1762.nxml-Table_1-Gene
Genes (11): ABCC8 BLK GCK HNF1A HNF1B HNF4A KCNJ11 KLF11 NEUROD1 PAX4 PPARG
